Paper: PMC7793747
Source: Rummagene, which extracts columns of genes from supplementary tables. Genes are given as human symbols even where the study used another organism, and not in the table's order.

Column: Table_3.XLS-miRWalk_miRNA_Targets-Unnamed_1
Caption: of the 100 DEMs, resulting in the identification of 1803 genes (Figure 5A and **Supplementary Table S4**)  Click here for additional data file
Genes (1799): AAK1, ABAT, ABCA1, ABCB9, ABCE1, ABCF3, ABHD13, ABI2, ABL2, ABR, ABRACL, ACACB, ACBD3, ACER2, ACLY, ACSL6, ACTB, ACTR1A, ACVR1, ACVR1B, ACVR2A, ACVR2B, ADAM12, ADAM19, ADAMTS15, ADAMTS3, ADAMTS5, ADCY5, ADCY6, ADCY9, ADCYAP1R1, ADGRA2, ADGRD1, ADGRL1, ADGRL3, AEBP2, AFF1, AFF2, AFF4, AGAP1, AGFG1, AGFG2, AGO1, AGO4, AGPS, AHCYL2, AHNAK, AJAP1, AK4, AKAP1, AKAP12, AKT3, ALAD, ALDH1L2, ALG9, ALX4, AMER1, AMMECR1L, AMOT, AMOTL1, ANGEL2, ANKH, ANKRD13B, ANKRD13C, ANKRD33B, ANKRD40, ANKRD46, ANKRD52, ANKS1A, ANLN, ANO3, ANO5, ANO6, ANP32E, AP1G1, AP1S1, AP2B1, APBA1, APBB2, APLP2, APP, APPL2, AREL1, ARF6, ARFGAP2, ARFIP1, ARHGAP21, ARHGAP26, ARHGAP28, ARHGAP5, ARHGDIA, ARHGEF12, ARHGEF2, ARHGEF4, ARIH1, ARK2C, ARL11, ARL2, ARMC8, ARNT2, ARPIN, ARRB1, ARRDC3, ARRDC4, ARSB, ARSJ, ASAH2B, ASAP1, ATCAY, ATE1, ATF3, ATF6, ATF7IP, ATF7IP2, ATG14, ATG9A, ATL2, ATOSB, ATP11C, ATP1A2, ATP1B4, ATP2A2, ATP2B1, ATP2B2, ATP6V0A1, ATP6V0A2, ATP6V1B2, ATP6V1G2, ATRN, ATXN1, ATXN1L, ATXN3, ATXN7, ATXN7L3, ATXN7L3B, AURKA, AXIN1, AZI2, B3GALNT2, B4GALT1, BACH1, BACH2, BAHD1, BBOF1, BBX, BCAP29, BCAT1, BCL11B, BCL2, BCL2L11, BCL2L2, BCL7A, BEND3, BICRA, BIN1, BIN3, BLOC1S6, BLTP3A, BMF, BMP2, BMPR1A, BMPR2, BNC2, BNIP2, BORCS6, BRD10, BRSK2, BRWD1, BTBD3, BTBD7, BTG1, BTLA, BTRC, C11orf87, C19orf47, C1orf115, C2orf72, C3orf52, C6orf120, C8orf58, CA8, CABLES1, CACHD1, CACNA1C, CACNA1E, CACNA2D1, CACNB2, CACNG2, CACNG4, CACUL1, CADM2, CALD1, CALML4, CALN1, CALU, CAMK2D, CANT1, CAPN12, CAPN15, CAPN3, CAPN6, CAPRIN1, CARNMT1, CASK, CASP7, CASR, CASZ1, CBFA2T3, CBLB, CBX5, CC2D1B, CCDC120, CCDC134, CCDC149, CCDC28A, CCDC50, CCDC6, CCDC71L, CCDC82, CCDC85C, CCM2, CCN4, CCNC, CCND1, CCND2, CCND3, CCNG1, CCNG2, CCNH, CCNI2, CCNJ, CCNJL, CCNL1, CCNT1, CCNT2, CCNY, CCNYL1, CCSAP, CCSER2, CCT4, CD247, CD69, CDC14A, CDC23, CDC25A, CDC25B, CDC34, CDC37L1, CDC40, CDC42BPA, CDC42EP3, CDC42SE2, CDCA4, CDCA8, CDH11, CDH20, CDH6, CDIN1, CDK17, CDK5R1, CDK6, CDR2L, CDV3, CDYL2, CELF2, CEMIP2, CEP128, CEP164, CEP20, CEP63, CEP85, CEP85L, CERS6, CFAP45, CFL2, CHAC1, CHD2, CHD5, CHD6, CHD7, CHIC1, CHL1, CHMP7, CHORDC1, CHST10, CHST15, CHST7, CISD2, CISH, CKAP4, CKAP5, CLASP1, CLCN3, CLCN4, CLCN5, CLCN6, CLDN12, CLDN2, CLK3, CLMN, CLOCK, CLSPN, CLTC, CLVS2, CMPK1, CMTM4, CNGB3, CNNM2, CNOT6L, CNTNAP2, COBLL1, COL12A1, COL19A1, COL21A1, COL26A1, COL5A3, COLGALT2, COMMD3-BMI1, COX7A2L, CPA4, CPD, CPEB2, CPEB4, CPSF2, CPSF7, CRB2, CREB1, CREB3L2, CREBL2, CREBRF, CREBZF, CRISPLD1, CRKL, CRLF3, CRLS1, CRY2, CRYBG3, CSGALNACT1, CSNK1G3, CSNK2A1, CTNNBIP1, CTNND1, CUL2, CUL3, CYB561, CYB561D1, CYLD, CYP2U1, CYTH3, DAB2IP, DAG1, DAZAP1, DCAF7, DCBLD2, DCP2, DCUN1D1, DCUN1D2, DCUN1D3, DDX17, DDX3X, DENND5B, DENND6A, DEPTOR, DERL2, DESI2, DGKE, DGKH, DHDDS, DHX33, DHX57, DIAPH1, DICER1, DIO2, DIP2A, DIP2B, DIXDC1, DLC1, DLGAP4, DLST, DMTF1, DMXL1, DNAAF9, DNAJA2, DNAJB12, DNAJB6, DNAJC16, DNAL1, DNM3, DNMT3A, DOK4, DOK6, DPF1, DPP8, DPYSL2, DPYSL5, DRC8, DSTYK, DTNA, DTX4, DUSP16, DUSP5, DVL3, DYNC1I1, DYRK1A, DYRK1B, E2F2, E2F3, E2F7, EBF2, EBF3, EDC3, EDEM3, EEA1, EEF2K, EFNB3, EGR3, EHD3, EHF, EID1, EIF3A, EIF3J, EIF4E, EIF4E3, EIF4EBP1, EIF4EBP2, EIF4G2, EIF5, EIF5A2, EIF5B, ELAPOR2, ELF4, ELFN2, ELK1, ELK4, ELMO1, ELOA, ELOVL6, EMC1, EMILIN2, EMILIN3, EML1, EML6, EMP2, ENAH, ENC1, ENPP5, ENTPD1, ENTPD4, ENTPD5, ENTPD7, ENTREP2, EOGT, EOMES, EPB41L1, EPB41L4B, EPG5, EPHA3, EPHA4, EPHA5, EPHA7, EPHB2, EPHB3, EPS8, ERBB3, ERBB4, ERBIN, ERC2, ERCC4, ERGIC1, ERI1, ERLIN1, ERLIN2, ERO1A, ESPL1, ESR1, ESRP1, ESRRA, ETNK1, ETNK2, ETS1, ETV1, EXOC5, EXOC8, EXOG, EYA1, EYA4, F3, FADS6, FAM107B, FAM117B, FAM133B, FAM135A, FAM135B, FAM168A, FAM168B, FAM169A, FAM185A, FAM199X, FAM20B, FAM219B, FAM221B, FAM53C, FAM78A, FAM81A, FARP1, FASLG, FASTKD5, FAXC, FBLN5, FBXO21, FBXO28, FBXO32, FBXO34, FBXO41, FBXO42, FBXO45, FBXO48, FBXO9, FERMT1, FGD4, FGD6, FGF1, FGF11, FGF2, FGF5, FGF7, FGFR1, FHIP2A, FILIP1, FKBP1A, FKBP5, FLRT3, FLT1, FMC1-LUC7L2, FNBP1L, FNDC3A, FNIP1, FNIP2, FOXC1, FOXK1, FOXM1, FOXN3, FOXO1, FOXP2, FOXP4, FRAS1, FREM2, FRK, FRMD3, FRMD4B, FRYL, FSD1, FSD1L, FUBP1, FUT4, FUT9, FZD4, G3BP2, GAB1, GABARAPL1, GABRA6, GABRB2, GALNT1, GALNT13, GALNT4, GALNT7, GAN, GAP43, GAREM1, GARRE1, GAS7, GATA3, GATA6, GBA2, GBP1, GBX2, GCH1, GCLM, GCNT2, GDAP2, GDF11, GFPT1, GFRA1, GHITM, GHR, GIGYF2, GIPC1, GIT1, GJA3, GJC1, GLOD5, GLYCTK, GM2A, GMCL1, GNAI3, GNB5, GNE, GNG12, GNG2, GNPTAB, GNS, GOLGA3, GOLGA6C, GOLGA7B, GOLM1, GOSR1, GOSR2, GPBP1, GPCPD1, GPN1, GPR108, GPR173, GPR180, GPR63, GPR85, GPRC5B, GRAMD1B, GRAP2, GRB10, GREM1, GREM2, GRIN3A, GRIP1, GRM7, GRPEL2, GSK3B, GSKIP, GTPBP1, GTPBP2, GUCD1, GXYLT1, H2AX, HAND1, HAND2, HAPLN2, HAPSTR1, HAS2, HAS3, HCFC2, HDAC4, HDX, HECA, HECTD1, HECTD4, HECW2, HEG1, HELZ, HEPHL1, HGF, HIC2, HIF1A, HIF1AN, HIF3A, HIGD1A, HK2, HMBOX1, HMGA2, HMGB3, HMGCR, HMGCS1, HMGXB4, HNRNPU, HOOK3, HORMAD2, HOXA1, HOXA9, HOXC8, HOXD1, HPCAL4, HPGD, HPS5, HPSE2, HS2ST1, HS6ST1, HS6ST3, HSPA12A, HSPA4L, HYCC1, ICMT, ID1, ID2, ID3, IDE, IGF1, IGF1R, IGF2BP1, IGF2BP2, IGF2R, IGLON5, IHH, IKZF2, IL13, IL1A, IL34, IL6R, ILDR2, IMPG2, ING5, INO80, INO80D, INSR, IP6K1, IPMK, IPO11, IPO9, IRF1, IRF6, IRS1, IRS2, ISLR, ISM1, ITGA2, ITGA8, ITGB8, ITPKC, ITPRID2, JADE1, JAK1, JAKMIP2, JAKMIP3, JCAD, JMJD8, JPH1, KANK1, KANK2, KAT2B, KAT6A, KATNAL1, KATNBL1, KCNA1, KCNAB1, KCNAB3, KCNB1, KCNC1, KCNC2, KCNC4, KCNH1, KCNIP2, KCNJ10, KCNJ2, KCNK10, KCNK15, KCNK9, KCNN3, KCTD16, KCTD21, KDM6B, KDM7A, KHDRBS3, KHNYN, KIAA0930, KIAA1549, KIAA1671, KIAA1958, KIF13A, KIF1B, KIF21B, KIF3A, KIF3B, KIF5A, KIF5B, KIN, KIT, KITLG, KLC1, KLF12, KLF13, KLF3, KLF4, KLF6, KLF7, KLF8, KLF9, KLHDC10, KLHDC8B, KLHL15, KLHL18, KLHL23, KLHL24, KLHL28, KLHL31, KLHL36, KMT2A, KMT5A, KPNA1, KRAS, KRTAP4-4, KTN1, L3MBTL3, LAMC1, LARP1, LARP4B, LASP1, LBR, LCOR, LCORL, LDLR, LDLRAD4, LENG8, LGALSL, LHFPL2, LHFPL4, LHX6, LIMCH1, LIMD1, LIMD2, LIMK2, LIN28A, LIN7A, LIN7C, LIPH, LIPT2, LITAF, LMBR1, LMBR1L, LMLN, LONRF1, LOX, LOXL4, LPGAT1, LPIN2, LPP, LRCH1, LRFN2, LRIG2, LRIG3, LRP12, LRP6, LRP8, LRRC20, LRRC28, LRRC55, LRRC58, LRRC8B, LRRN1, LSAMP, LSM11, LSM14A, LUC7L2, LUC7L3, LUZP1, LYPD6, LYPLA1, LYRM1, LYVE1, LZIC, M6PR, MAF, MAFG, MAGI1, MAK16, MAMSTR, MANEAL, MAP1LC3B, MAP3K1, MAP3K12, MAP3K20, MAP3K3, MAP3K9, MAP7, MAPK1, MAPK10, MAPK14, MAPK1IP1L, MAPK8, MAPK8IP3, MAPRE3, MBD5, MBNL2, MBNL3, MBTPS2, MCC, MCM3, MDFIC, MDM4, MECP2, MED28, MED6, MEF2A, MET, METAP1, MEX3A, MFAP3, MFSD2A, MGAT4A, MGAT5, MIA2, MIB1, MICAL3, MIDEAS, MIDN, MIEF1, MIER1, MIER3, MIGA1, MINDY2, MINDY3, MITF, MKLN1, MLLT3, MLXIP, MMP16, MMP24, MNT, MOB1B, MOB3B, MOSMO, MPZL1, MRAS, MRFAP1, MRPS25, MRS2, MSI2, MTCL2, MTDH, MTF1, MTMR10, MTMR3, MTMR4, MTRES1, MTSS2, MTUS1, MTX3, MVB12B, MXD1, MXI1, MYB, MYCBP, MYCN, MYEF2, MYH9, MYL12A, MYLIP, MYLK, MYNN, MYO10, MYO1C, MYO5A, MYORG, MYRF, MYT1L, N4BP1, NAA25, NAA40, NAA50, NABP1, NACC2, NAGK, NAMPT, NAP1L1, NAPB, NAV1, NAV2, NCAM1, NCBP3, NCOA1, NCOA2, NCOR1, NCOR2, NCS1, NDC1, NDFIP2, NDUFA5, NECAP2, NECTIN1, NEDD4, NEDD4L, NEDD9, NEGR1, NEK4, NEK6, NEK9, NEMP1, NEMP2, NFASC, NFAT5, NFATC3, NFIA, NFIC, NFIX, NFS1, NFYA, NHLRC2, NHLRC3, NIPSNAP1, NISCH, NKAIN1, NKD1, NKIRAS2, NKX2-4, NME4, NOL4, NOS1, NOVA1, NOVA2, NPAT, NR2C2, NR3C2, NR4A2, NR4A3, NR5A2, NR6A1, NRARP, NRBP1, NRN1, NRP2, NRXN3, NSD1, NSD2, NSFL1C, NSG1, NSL1, NSMF, NSUN4, NTNG1, NUDT21, NUDT3, NUFIP2, NXN, NXT2, OAS2, OAZ2, OLA1, OLIG3, ONECUT2, ORC4, ORMDL3, OSBPL3, OSMR, OSTM1, OTUD4, OXSR1, P2RY2, PACS2, PAFAH1B1, PAFAH1B2, PAG1, PAIP2B, PALD1, PALM2AKAP2, PAN2, PAN3, PANK1, PAPOLG, PAPPA, PAPSS2, PAQR3, PARD6B, PARM1, PARP8, PARS2, PARVA, PAX5, PAX8, PAX9, PBX2, PBX3, PCDHA1, PCDHA10, PCDHA4, PCDHA5, PCDHA6, PCDHA8, PCDHA9, PCGF3, PCSK5, PCSK6, PDCD11, PDE3A, PDE3B, PDE4A, PDE4B, PDE4D, PDE5A, PDE7A, PDE7B, PDGFRA, PDGFRB, PDIK1L, PDK3, PDLIM5, PDP2, PDPK1, PDPN, PDPR, PDXDC1, PEG10, PELI2, PEX13, PEX5, PFKM, PGM2L1, PGM3, PGP, PGR, PGS1, PHACTR2, PHAF1, PHAX, PHC3, PHF19, PHF20, PHF21A, PHF21B, PHF6, PIAS1, PIAS2, PIGA, PIGH, PIK3C2A, PIK3CB, PIK3IP1, PIK3R1, PIK3R3, PIM1, PIP4P2, PITHD1, PKD2, PKIA, PKN2, PKNOX1, PKNOX2, PLAG1, PLAGL2, PLCXD3, PLEKHA5, PLEKHA8, PLEKHH2, PLEKHM1, PLK2, PLOD2, PLPP3, PLPPR1, PLSCR4, PLXDC2, PLXNC1, PLXND1, PNMA2, PNPO, POC1B-GALNT4, PODXL, POLK, POLQ, POLR3D, POTEM, POU2F2, POU3F2, POU4F2, PPARG, PPARGC1A, PPARGC1B, PPIF, PPM1A, PPM1H, PPM1K, PPM1L, PPP1R12B, PPP1R15B, PPP1R16B, PPP1R1B, PPP1R3B, PPP1R3F, PPP2R2C, PPP2R5E, PPP3CA, PPP3CB, PPP6C, PRDM1, PRDM10, PRDM16, PREPL, PRKAR2A, PRKCB, PRKCE, PRKG1, PRLR, PROX1, PRP4K, PRPS1, PRR11, PRR3, PRRX1, PSAT1, PSD3, PSIP1, PSKH1, PSMD7, PSME3IP1, PTCH1, PTGDR, PTGFR, PTP4A2, PTPN3, PTPN4, PTPN9, PTPRB, PTPRG, PTPRJ, PTPRR, PUDP, PURA, PWWP2A, QKI, QSER1, RAB11A, RAB11FIP1, RAB11FIP2, RAB11FIP4, RAB15, RAB18, RAB30, RAB33B, RAB35, RAB3GAP2, RAB5B, RAB9A, RABEP1, RAD21, RAD23B, RAD51, RAI2, RALA, RALB, RALGAPA2, RALGPS1, RALGPS2, RANBP10, RANBP17, RANBP2, RAP1A, RAP2A, RAP2B, RAP2C, RAPGEF2, RAPGEFL1, RASA1, RASD1, RASGRF2, RASGRP1, RASSF2, RASSF3, RASSF8, RBBP4, RBBP6, RBFOX1, RBFOX2, RBL2, RBM12, RBM24, RBM27, RBM3, RBM47, RBMS2, RBMS3, RBPJ, RCAN1, RCAN2, RCBTB1, RCC2, RCHY1, RCOR1, RDH10, RDX, REEP1, REEP2, RELN, RELT, REPS2, RET, RETREG3, REV3L, RFWD3, RFX3, RGMA, RGPD3, RGS17, RGS3, RGS4, RGS6, RHOC, RIC1, RICTOR, RIMKLB, RIMOC1, RIMS1, RIMS2, RIMS3, RLIM, RND3, RNF138, RNF141, RNF144A, RNF144B, RNF20, RNF213, RNF217, RNF24, RNF38, ROBO2, ROCK2, ROR1, RORB, RPRD1A, RPRD1B, RPS6KA2, RPS6KA3, RPS6KA5, RPS6KA6, RRAGA, RRAGD, RREB1, RRP15, RSBN1, RSPO3, RTKN, RUBCN, RUBCNL, RUNX1, RUNX1T1, RYBP, RYK, SALL3, SALL4, SAMD12, SAMD4A, SAMD8, SASH1, SATB2, SBNO1, SCAI, SCAMP5, SCARB1, SCG3, SCN1A, SCN4B, SCN8A, SCOC, SCRN1, SDC1, SDC2, SDC3, SDHD, SDK1, SEC14L1, SEC23IP, SEC31B, SEC63, SEL1L3, SELENOI, SEMA3A, SEMA4C, SEMA6D, SENP5, SERBP1, SERINC5, SERP1, SERTAD2, SESN1, SESN3, SESTD1, SETD2, SETD7, SETX, SFMBT1, SFR1, SFRP1, SGPP1, SGTB, SH2B3, SH3BGRL2, SH3BP4, SH3PXD2A, SHOC2, SHROOM2, SIAH1, SIK1, SIK2, SIRPA, SIX1, SKIDA1, SKIL, SKP1, SLC10A7, SLC12A5, SLC12A6, SLC15A4, SLC16A2, SLC16A6, SLC16A9, SLC1A2, SLC20A2, SLC22A23, SLC23A2, SLC24A2, SLC24A3, SLC24A4, SLC25A18, SLC25A25, SLC25A27, SLC25A34, SLC25A36, SLC28A3, SLC2A12, SLC2A14, SLC2A3, SLC30A4, SLC30A6, SLC30A7, SLC35F3, SLC38A1, SLC38A2, SLC39A10, SLC39A13, SLC39A6, SLC39A9, SLC43A2, SLC45A4, SLC49A4, SLC4A7, SLC5A3, SLC66A1, SLC67A2, SLC6A4, SLC6A6, SLC6A8, SLC7A1, SLC8A1, SLC9A6, SLC9A7, SLC9A8, SLCO3A1, SLIT2, SLITRK2, SLITRK6, SLK, SMAD1, SMAD2, SMAD4, SMAD5, SMAD9, SMARCD2, SMC1A, SMCR8, SMIM14, SMURF2, SNAP23, SNCG, SNIP1, SNN, SNTB1, SNTB2, SNX13, SNX18, SNX2, SNX24, SNX27, SNX30, SNX8, SOCS5, SOCS6, SORBS3, SORCS3, SORT1, SOWAHA, SOWAHC, SOX11, SOX6, SOX9, SP1, SP4, SPATA2, SPATS2L, SPIN1, SPOCK1, SPOCK2, SPRTN, SPRYD4, SPTBN2, SPTBN4, SPTLC1, SPTLC2, SREK1, SREK1IP1, SRGAP1, SRGAP3, SRRM4, SRSF10, SRSF11, SRSF3, SS18L1, SSBP2, SSR1, ST3GAL1, ST3GAL6, ST8SIA3, STAM, STARD4, STC2, STIM2, STIMATE, STK24, STK35, STMN2, STOX2, STRADB, STRBP, STX17, STX3, STX7, STXBP1, STXBP3, STXBP5, SUCO, SULF1, SUMF1, SUPT3H, SUSD6, SV2B, SVEP1, SWAP70, SWT1, SYNCRIP, SYNDIG1, SYNGR2, SYS1, SYT13, SYT2, SZRD1, TAB3, TADA1, TAF1, TAF4B, TAF9B, TAGLN2, TAMALIN, TANC2, TAOK1, TARDBP, TBC1D15, TBC1D17, TBCEL, TBL1XR1, TBP, TBPL1, TBX18, TBX3, TCF12, TCF24, TCF4, TEAD1, TEAD3, TECPR1, TECPR2, TENM1, TENT2, TENT4B, TET2, TEX19, TEX2, TFAP2B, TFAP2D, TFCP2L1, TFDP2, TFRC, TGFA, TGFBR1, TGFBR2, TGFBRAP1, TGIF1, TGIF2, TGOLN2, THAP1, THAP11, THBS1, THUMPD3, TIPARP, TJP1, TLCD4, TLE4, TLK1, TLL1, TLL2, TM9SF4, TMCC1, TMCC3, TMED5, TMEM127, TMEM132B, TMEM135, TMEM168, TMEM170A, TMEM170B, TMEM178B, TMEM179, TMEM216, TMEM234, TMEM25, TMEM253, TMEM50B, TMEM64, TMOD1, TMOD2, TMOD3, TMPRSS11F, TMPRSS2, TMX4, TNFAIP3, TNFSF11, TNFSF14, TNFSF4, TNFSF9, TNIK, TNKS, TNKS2, TNPO1, TNRC6B, TOMM34, TOMM40L, TOP1, TP53, TPCN1, TPM3, TPM4, TPP1, TPT1, TRABD2B, TRAF3, TRANK1, TRERF1, TRIB1, TRIM66, TRIM67, TRIM71, TRPM6, TRPS1, TSC1, TSHZ3, TSLIG2, TSPAN14, TSPAN18, TSPAN5, TSPAN6, TSPYL2, TSR1, TTC14, TTL, TTLL4, TTPAL, TTYH2, TTYH3, TUSC2, TUSC3, TXLNA, TXLNG, TXN2, TXNDC17, UBASH3B, UBE2D3, UBE2G1, UBE2H, UBE2J1, UBE2K, UBE2N, UBE2O, UBE2V1, UBE2W, UBE3C, UBN1, UBN2, UBTF, UBXN2A, UCK1, UEVLD, UGGT1, UHMK1, UIMC1, UMAD1, UNC5D, UNKL, UPF2, USF3, USP14, USP15, USP24, USP31, USP32, USP37, USP44, USP46, USP49, USP6, USP9X, UTP25, UTRN, UVRAG, VAMP4, VAPA, VAPB, VASH2, VCPIP1, VDAC1, VEGFA, VEZF1, VPS37B, VPS37C, VPS53, VPS54, VRK3, VSNL1, VSTM4, VTI1A, WAPL, WARS2, WASL, WBP11, WDFY1, WDFY3, WDR37, WDR91, WDTC1, WEE1, WHAMM, WIPF2, WIPI2, WNK3, WNT2B, WNT9B, WWC1, WWC3, XIAP, XK, XKR8, XPO4, XPR1, XRN1, XYLT1, YIPF6, YOD1, YPEL4, YTHDC1, YTHDF3, YWHAG, YWHAQ, YWHAZ, ZBTB10, ZBTB20, ZBTB33, ZBTB34, ZBTB4, ZBTB40, ZBTB41, ZBTB43, ZBTB44, ZBTB8A, ZC3H12C, ZDHHC21, ZDHHC3, ZDHHC8, ZER1, ZFAND5, ZFHX3, ZFP36L1, ZFYVE26, ZIC1, ZIC5, ZKSCAN1, ZMAT3, ZMIZ1, ZMYM2, ZMYND11, ZNF148, ZNF200, ZNF207, ZNF217, ZNF267, ZNF275, ZNF287, ZNF302, ZNF322, ZNF362, ZNF395, ZNF423, ZNF449, ZNF516, ZNF521, ZNF532, ZNF572, ZNF609, ZNF641, ZNF652, ZNF697, ZNF704, ZNF706, ZNF784, ZNF793, ZNF805, ZNRF3, ZSWIM5, ZSWIM6

Column: Table_7.XLS-TargetScan7-Table_S8_miR-140-5p_predicted_target_genes
Caption: 4F. In addition, we constructed an interaction network of miR-140-5p and its target genes (**Supplementary Table S8**)  Click here for additional data file
Genes (425): AARS1, ABCA1, ABRAXAS2, ACSL6, ACTR1A, ADAM10, ADAM9, ADAMTS5, ADCY6, ADGRL2, AFTPH, AKIRIN2, AMER1, AMER2, ANKFY1, ANKIB1, ANKRD12, ANKRD52, ANO6, AP2B1, APPBP2, AQP4, ARHGAP19, ARL15, ATF6, ATG14, ATOSA, ATP11A, BACH1, BAG2, BAZ2B, BCL2L1, BCL2L2, BCL9, BICC1, BIRC6, BMP2, BMP2K, C1R, C20orf144, C6orf47, CACNA1C, CADM3, CALCOCO2, CALU, CAMK2N1, CAND1, CAPN1, CCDC85C, CCNYL1, CDH11, CDK17, CDK8, CDYL, CELF1, CELF2, CEMIP, CEP63, CERCAM, CHIC2, CHRM3, CISD1, CLIC2, CLSTN2, CORO2A, CREB1, CREB3L1, CRTC3, CTCF, CTSV, CTTNBP2, CUL3, CYTH2, DAG1, DCUN1D3, DENND2B, DGKH, DNAJB4, DNM3, DOK4, DPP10, DPYSL2, DTNA, DYNC1LI2, EAF1, EEIG1, EGR2, EHD4, EIF2AK2, EIF4G2, ELAVL2, ENTPD5, EPB41L2, ERBB4, ERBIN, ERC2, ERLEC1, EXTL1, FADS1, FBN1, FBN2, FBXL4, FBXO45, FCHO2, FECH, FEN1, FES, FGF9, FKBP4, FLRT2, FNDC5, FOXN2, FOXP2, FRAS1, FUT1, FXR1, FYCO1, GALNT16, GIT1, GLI3, GLIPR1, GLRX5, GLUL, GNG12, GPD1L, GPR107, GPR161, GPR85, GPRIN3, GUCD1, HAND2, HDAC4, HDAC7, HDGFL3, HEG1, HEY1, HMBOX1, HMGN5, HNRNPH3, HS2ST1, HSPA13, HSPA4L, IFFO2, IGF1R, IGFBP5, IGSF3, IKZF3, IL1RAPL1, IMPG1, IPO7, IPPK, JAG1, JMJD7-PLA2G4B, KAT2B, KATNBL1, KBTBD2, KCND3, KDM5A, KDM7A, KIAA0753, KIF1B, KLF6, KLF9, KLHL5, KLK10, LAMC1, LAMP2, LANCL3, LCOR, LDLR, LHFPL2, LHX2, LHX9, LMAN1, LMNB1, LRAT, LRP4, LRRC75A, LSM14B, LYSMD3, MAGI2, MAPK1, MAPK4, MARK1, MATR3, MECOM, MED13, MED28, METTL8, MFHAS1, MGAT1, MICAL3, MID2, MIER3, MINPP1, MIPOL1, MLIP, MMD, MNS1, MOB1B, MOB3A, MPP2, MSMP, MTSS1, MYCBP2, MYH9, MYO10, NAA20, NAALADL2, NCKAP1, NCOA1, NCS1, NCSTN, NDRG3, NDST1, NECTIN3, NFAT5, NFE2L2, NFYA, NIPA1, NLK, NOG, NPL, NPR3, NT5C1A, NUCKS1, NUFIP2, NUMBL, OGT, OSBPL6, OSTM1, OTULINL, PABPC1L2A, PABPC1L2B, PAFAH1B2, PAK4, PALM2AKAP2, PANK3, PARD6B, PAX5, PAX6, PAX9, PBRM1, PDE7A, PDGFRA, PEDS1, PEDS1-UBE2V1, PFN2, PGAP3, PGP, PHACTR2, PHF6, PIN1, PITX2, PLD2, PLEKHG3, PLOD1, POGK, POLR3H, POMGNT1, PPARGC1A, PPP1CC, PPP1R12A, PPP1R9A, PPTC7, PROX2, PRPF38A, PRR14L, PRRG1, PSMF1, PSRC1, PTBP3, PTP4A3, PURB, PXMP4, RAB10, RAB11A, RABIF, RAD1, RAD54L2, RALA, RALGPS1, RALGPS2, RAN, RAP1B, RAP2B, RASSF2, RBM39, RC3H1, REST, RFFL, RFX7, RGMB, RIC1, RIC8B, RLIM, RNF169, RNF19A, ROR1, RPS6KA3, RPS6KA6, S1PR1, SAP30, SATB2, SBF1, SBNO1, SCRN1, SEC22C, SEL1L, SENP5, SERPINC1, SH3D19, SHF, SHROOM3, SIAH1, SLAIN1, SLC29A4, SLC2A1, SLC30A5, SLC38A2, SLC39A9, SLC41A2, SLC44A2, SLC68A1, SLC6A6, SLC71A1, SLF2, SLMAP, SMAD2, SMARCC2, SMCR8, SMOC2, SMURF1, SNTB2, SNX12, SNX2, SNX27, SOCS7, SORCS1, SOX4, SP4, SPRED1, SPRY1, SPRY4, SRCAP, STC2, STK3, STOX2, STRADB, STRN, SULF1, SULF2, SUSD6, SYS1, TAF9B, TBC1D12, TBC1D22B, TEAD1, TENT5A, TFCP2, TGFBR1, THRA, TIMM23, TJP1, TLR4, TM7SF3, TMEM115, TMEM120B, TMEM123, TMEM168, TMEM218, TMEM260, TMEM50A, TMEM98, TMOD2, TNN, TOP2B, TP53INP1, TPCN1, TPGS2, TRIM44, TRIO, TRMT61B, TSC22D2, TSPAN12, TSPAN17, TSSK2, TTK, TTYH2, TTYH3, TULP4, UBE2I, UBE2J1, UBE2V1, UBR5, UBXN7, USP6NL, UST, VCPIP1, VEGFA, VEZF1, WASF1, WBP1L, WDFY3, WDR37, WEE1, WNK4, WNT1, WNT9A, YES1, YOD1, YWHAG, ZBTB10, ZBTB20, ZBTB41, ZBTB7A, ZC3HAV1, ZDHHC20, ZHX1, ZNF639, ZNF652, ZNF710, ZNF74, ZNF800, ZNF827
